Paper: PMC9554232
Gene lists read by software from the paper's tables and supplementary files (Rummagene). Names were converted to human gene symbols, whatever the organism studied; row order is not kept.

Column: fphys-13-880815.nxml--Target_gene
Caption: used in this study were custom synthesized by Integrated DNA Technologies Inc., Coralville, IA. **Table 1**  Primers used in the present study. All the primers were ordered from Integrated DNA Technologies Inc., Coralville, IA, United States and tested in-house for primer efficiency (represented as % Mean ± SD) which ranged between the acceptable limits (90%–110%)GAPDHAQP1AQP3AQP4AQP5SP-AMUC5BZO-1OCLN
Genes (8): AQP5, AQP4, AQP1, GAPDH, TJP1, MUC5B, OCLN, AQP3
